Paper: PMC8751314 (part 2 of 2)
Source: Rummagene, which extracts columns of genes from supplementary tables. Genes are given as human symbols even where the study used another organism, and not in the table's order.

Column: 13024_2021_510_MOESM3_ESM.xlsx-Down_Regulated-Gene_Symbol
Caption: Additional file 3: Table S2. Down-regulated genes in control miMNs after edaravone treatment
Genes (1783): IWS1, ZNF768, CALML4, XPC, UNCX, ARF4, ALKBH7, COMMD3, FIGNL1, THSD7B, BTG2, DNAL4, TGFB1I1, NT5C, PHB1, RUSC1, ANTXR2, SWSAP1, RTRAF, ZNF501, ZNF655, ZNF575, ISCU, LACTB2, RALGDS, LMAN1, PCYOX1L, ZNF229, PCBD1, TNFSF9, CNKSR1, MARCKS, CDKN1A, PRDX2, THY1, PPFIA4, COXFA4, SELENOW, DRD2, TP53I13, NCSTN, CBX4, ERI3, ARHGEF1, CORO2B, ZCCHC12, RPS5, ZNF726, BORCS8, PIN4, CHST7, RPSA2, GTF3C6, ILK, TMX1, C19orf53, ZNF444, TNC, SPAG7, PCSK1, PRDX5, MED11, GRM2, CDK2AP2, TMEM50B, SH2D3C, B3GAT3, COG7, TPK1, MT2A, COX5B, MSS51, EPOP, FDFT1, COIL, HIGD2A, GSK3A, MGMT, LSM14B, HNRNPAB, BUD31, SNRPE, TBCA, ATP5F1E, GEMIN8, SF3B4, TAB1, RBM17, ROBO3, SATB2, WBP4, CACNG7, UBE2J2, CFL1, PHF23, CEACAM1, CST3, ASIC3, ERF, TDRP, HDAC2, RTN4R, GAL3ST4, RPL22, AKR7A2, PLA2G15, WFIKKN1, HNRNPDL, OSTC, ARX, DNAJC8, H4C15, SERTAD3, ACTL6A, BABAM2, SCYL1, CYGB, KMT5A, NFE2L2, MORF4L1, PRKCG, TOMM34, GNRHR, INO80E, HSPB1, FAM32A, PAGR1, BBS7, PPP1R8, PMF1, UBE2A, GOLT1B, TRIAP1, IFT20, FAM110A, RPS24, RANGRF, BCCIP, KIT, MMP24OS, ELOVL1, ECH1, PNKD, FZD1, ZMAT5, COMMD10, ATP6V0E1, COA3, ZNF784, FKBP3, INAFM1, BAX, OR2L13, ARPP21, NHP2, PCGF3, OTUB1, ARMH3, ZNF717, SREBF1, CHCHD5, UBA2, AURKAIP1, SPATS2L, CNN3, BLOC1S4, ANGPTL2, PLXNB3, NARS1, STX8, TMUB1, HIGD1A, NDUFA8, RTL1, SLC35A1, C8orf48, CTBS, RPS19, CCDC102B, PDE8A, GNG5, C15orf40, CXXC4, AKR1B1, ADRA2A, FAM20C, LRRC26, MGST3, LAG3, PIGO, RPL26, OMG, PSMB6, HRC, NHLH1, MRPL14, RAB31, CWC22, RBM4, ZDHHC11, CNPY3, ME2, CABP7, UBAC1, MACROD1, DNAJB2, ZFAND3, OXSR1, FGFBP3, LENG9, ID3, BCL7B, TOLLIP, REEP3, LTB4R, ELFN1, RMC1, HNRNPA0, GLT8D1, NR2F6, DPF2, HNRNPU, ATP5PF, PSMB3, COX4I1, PRPF31, MEX3C, SNX33, SORBS3, UQCC4, DNASE1L2, POLR2G, ZMYND19, ELAC1, SRRM5, PXDNL, CDH9, MROH8, UNG, TXNIP, MYL6B, IRAK1BP1, NAALADL2, RGPD1, GALNT11, GPRC5C, EDF1, ANXA2, STX16, HMGCL, SMYD5, QRICH1, SNRPB, VAX2, MLLT10, CUTA, TOR4A, BORCS6, PHLDA3, RBM42, NLRC4, PHC2, CSK, DCP1B, AIP, MNX1, WDR7, UQCRQ, CAMKMT, CFAP44, GNAI1, TLE1, MICOS13, FDPS, OST4, CCDC177, GPR35, RPL3, ZNF132, MUL1, MAPK12, SNRNP70, HOXB2, CRELD2, TANC1, RBP1, EBF3, STEEP1, UCKL1, STX1A, SPSB3, MSRB1, CCDC17, BTF3, CCM2, SERTAD1, MYL6, CUEDC2, SLC71A2, MT-ND3, CNTN4, ALDH8A1, DENR, COPS9, ID1, PTS, TXNL4A, POU4F1, AMH, NXF1, PPID, CHRM4, MNAT1, DPM1, ATP6V1B2, RPS28, NIT1, RBM4B, C22orf39, MISP, ENKD1, TRIT1, POU4F2, ZNF516, RBX1, HMGB2, NAA10, PRSS12, OTX2, PTCHD4, CBX3, BPGM, RAMAC, SLC9D1, PCDHB15, PSPC1, RBM6, XRCC1, EML3, GPX1, DMRT3, PDZD4, SLC61A1, ATP5ME, SRSF7, RAB8A, RADIL, BMP3, COX6A1, NPR2, LARS2, RTN4RL1, PPP4C, FAM174A, XRN2, PPP1R12A, CCDC28B, RTBDN, ASIC4, TUBB2B, TRIM74, CYBC1, MRPL39, GEMIN2, PPIL1, C20orf204, IRS4, LEF1, TMEM178A, ZGLP1, TCF15, P2RX3, MRPL18, FBXO17, GCSAM, PRDX3, HEG1, MTX2, RPS7, CDK5RAP3, MTFR1L, TNFAIP1, XKR8, SLC38A10, RHOT2, TMEM79, NUDT5, NUDT8, EHMT1, BAZ1A, SPATA18, CPS1, COX17, SMARCB1, CCNJL, ROMO1, ZCCHC2, DPYD, TNNI1, ZNF628, LAMA4, SH3BGRL3, GNB1L, SDF2L1, TRIM65, ACSF2, CADM4, PEX39, VASP, IDH3G, ARRDC4, TAS2R14, PDHB, SOX2, PCDHGA6, TMEM102, DEPDC7, RAB11B, ROR2, ENO3, PMEL, CTDSP2, AAMP, PRKG2, CES3, ALDOC, CCDC12, WDR45B, DYNLL1, MRPL12, TPPP3, RPRM, CYP26B1, GSTM2, RNF44, TYW1, CNPPD1, QPCTL, MYCN, BOLA1, CNDP2, NEUROG2, GOLGA7B, SPTSSB, PROCA1, PHOX2A, UBE2E3, ACAP3, CDKL3, COMMD4, PFDN5, RASD1, SECISBP2, CHMP4B, PAXIP1, JUN, NOG, LRRN1, TGFBR2, FAM181B, PUDP, ZNF302, NQO1, SLC25A12, SOX15, CDK5, EFS, S100A11, EFNA2, ZNF579, LGI2, CLEC11A, COL13A1, GADD45A, BCAR3, SPA17, CYB561D1, TMEM141, TFG, NSDHL, CYB5A, C11orf68, CEBPB, GPR3, IL34, SPSB2, ARAF, FXYD7, HSD17B10, DPP6, SWI5, GNG3, OLIG1, UTP3, LRRC55, PCGF1, SHPK, MOAP1, MAN2C1, DEF8, NDUFA11, GAP43, TBPL1, VWA5A, CSNK1D, VBP1, DGKA, EMILIN3, NAT9, HRAS, SMAD1, FAM186B, SAC3D1, SYNPO, POGLUT2, KLHL2, PRDX1, C1GALT1C1, RD3, HSPA2, GORASP2, NDUFB8, MAP2K5, C8orf58, ZNF502, RPL35, SP2, EIF4EBP1, NDRG1, ZNF345, DPP10, WSB1, RGS10, PHLPP1, RPS3A, PENK, MRPL23, PIM2, TRIB3, AUH, NECTIN2, MRFAP1L1, PIWIL4, PFN1, RPSA, PRAF2, PARD6G, SMNDC1, SLC25A24, SCGN, LRRC3B, UNC5D, CIAO2B, PPP1R14B, BSDC1, MFAP1, LSS, RPL37A, UBE2E1, CCDC51, A4GALT, CFAP298, YPEL5, PCDHB11, EEIG2, RPL21, ZNF354C, ADCYAP1, DUSP16, COPE, CTU1, GGACT, TBCB, SRRT, NELFA, SMARCD2, BRF2, ZNF83, UQCR11, ECI2, FMN2, RAB5C, NFATC1, PRKAR1A, NEDD4L, UBL5, GRIK1, TDP2, NAT14, OGFR, UTP18, KLHL1, FKBP4, TRIP4, TMEM88, TUBA1B, CAPN10, IKBIP, RAD23B, HRH3, SNX7, TSPYL2, CZIB, RBIS, SMIM20, CNTNAP1, SELENOH, PXMP2, SMG9, CCDC71, ZBTB22, MRPL58, SIAE, POU3F2, PAFAH1B3, PARP2, IRX1, CMTM3, RIPK1, LDLRAD3, NOS1AP, CHRNE, C21orf58, RPS20, PTMS, MANF, C9orf40, SLC75A1, RPS9, IGFLR1, BCL2L2, ZNF844, RFXANK, NABP1, ZMYM5, MAB21L1, PCDHB8, DPY19L1, NGRN, POU2F2, ZNF711, ACOT2, TADA3, OXR1, TRMT10A, TRIP10, HSBP1, BCAS2, TXN2, SAP18, RRAGA, IQCC, COPS7A, NR3C1, MIEN1, STMN4, RAB3A, MAD1L1, RPL5, UBAP1L, SLC17A7, CBX7, NME5, CAAP1, STAT6, H4C12, SKP1, SPSB1, CPXM1, PDIA3, KIF16B, PRPSAP2, RPS21, ARL6IP5, PTGR3, APCDD1, YIPF2, MRPL24, TXNL1, PLEKHA5, DCP2, HDAC8, MRPL53, KLF16, NCALD, LYSET, CORO1B, HINT1, STK33, SMPD2, CHAC1, H2BC18, CLMB, IDS, ZNF274, HNRNPUL2, MIF, CIAO2A, KHK, DTNBP1, SSBP3, HSDL2, NXPH4, HIRIP3, TCAP, INHBE, PDE7A, TTLL1, PCDHB16, SPATC1L, LEPR, TMEM54, MKNK1, RPL24, FEZ2, ING4, RCOR2, CMTM7, SOD2, ARLN, BLOC1S1, WIPI1, RPS12, TSTD1, DDIT4, RTL8A, SLC35G2, LRIF1, BTG3, TSPAN15, HERPUD1, FBXL15, PLCB3, SHMT2, NTF3, KCTD11, RPL27A, GREM2, ARHGEF26, CHRNB4, TMEM128, PDRG1, MT-CO2, ALAD, RMND1, RARA, RTN4IP1, GALR3, GINS3, VCF1, LMO3, RPL10A, ENDOV, CEP290, DUSP1, AKAP10, CHRD, ARHGEF6, MTMR10, GPR39, ZNF329, PUSL1, POLR2C, MAGEF1, NCAPG2, NCOA5, ZC3HC1, SRI, LTV1, MAP2K1, DEXI, DNAJA1, SNRPA, TNFRSF19, ATP5IF1, SCHIP1, C11orf65, MMP14, GFRA1, POPDC1, SHOX2, LRFN2, POMP, PPIA, EBF2, SMYD3, ATP5MF, GABARAPL2, BTBD1, PPDPF, EIF6, GRM8, FBXO15, CNOT8, DYNLT1, ENTR1, BTG1, PREP, PTMA, RAB3IL1, POLR2J, TSR2, CDR2L, PAF1, B4GALNT4, SIX1, TIMM10B, RPL39, GMNN, PPP1R35, SYF2, CPNE2, ZNF22, MSC, ACTR10, SUCLG1, ZFR2, E2F4, GUCA1B, FZD8, PBXIP1, SYCE1L, ZNF880, CAVIN4, SPMIP8, LRRC61, ZBTB17, COX6C, YJU2, SESN1, H1-10, CDKN1B, FSAF1, NUDT2, CCDC163, SHLD1, LRSAM1, FXR2, SOD1, UQCR10, HPF1, NPB, CDKN2D, MPHOSPH10, TRAF4, STUM, NYAP1, PDIA4, SANBR, C1orf52, SLC30A1, CCDC106, C1R, ZFHX4, XRCC6, CYSLTR2, PPP1R14A, PRIM2, HCCS, CHGA, DOCK10, RTN4RL2, YAE1, ATF4, ERCC5, PRELID3B, KAT5, PAQR6, EIF4A1, C11orf96, MRPL41, MLLT11, KIFBP, COMMD9, VPS4B, MED22, DNTTIP1, REC8, SKOR2, CNTN2, SEPHS1, DOLK, TLX3, GAS2, COG3, RNPEPL1, TMEM256, RASL11B, NBPF6, OSTF1, GTF2A2, MANSC1, GTF2B, STS, CARD19, RIPOR2, ATP2A1, PRRC2A, DCAF13, CNTNAP4, NAAA, MGST2, UGT8, RFNG, ISOC2, RPL28, PCDHGB3, THAP12, PANK4, GLIPR2, RTTN, KYAT1, ADAM8, HSPA1L, UPF2, EIF1, HMGN2, RBM48, ARPC5L, HMX1, NDUFB6, ORMDL3, EID2, SEC61B, LPAR3, EEF1AKMT1, SLC4A1AP, HMG20B, ADAMTS7, VPS37B, CALCRL, RND3, EAPP, MPPED2, ATP5PD, RBM10, DLG4, HADHB, KREMEN1, NARF, CELF3, VSTM2B, TRIM4, HSPBP1, AKAP8, TRA2A, PPM1M, NKX6-2, PHPT1, CDR2, PRMT8, CCDC167, ZNF182, BRK1, ACTL6B, FOXO4, ORAI3, COMMD6, GOLGA2, CFDP1, CYP26A1, TMUB2, RPS14, CABP1, TARBP2, MMUT, MOB3C, FAU, TNFRSF10D, LEO1, ZNF680, DPP7, PIRT, IFNGR1, PEX7, NANOS1, RAB13, RANBP3, RXYLT1, SNX17, FANCL, MOSPD3, LAMTOR5, SRSF4, MRPL57, STMN3, ADM2, TACR1, ETHE1, UST, PPP2R2A, SBNO2, RPS27L, RPL10, GPX4, MZT2B, PCDHGA10, INKA2, DDX23, SBDS, HSPA1B, DCAF15, STON1, ATP5MC3, NLRP2, TLX1, SUPT20H, RAB3GAP1, SUSD2, PIGB, MT-CO1, ATOX1, HNRNPR, SERPING1, ITFG1, OPN1SW, ATP1B1, XRCC4, SIVA1, METTL3, KLC4, PCDHA10, ARF5, CYCS, PEX14, ADAMTSL3, C1orf122, FECH, MAP3K11, TMEM100, RPL41, PARS2, MICU2, PYCR2, GRM6, CHTF8, PTN, IER5L, PCSK1N, NDUFB3, RBM8A, AXIN1, ARHGEF25, ADNP2, PPP1R3F, EZR, WDR24, FBH1, ILKAP, DLK1, TNFRSF10B, PRPF40B, UNC50, CHCHD7, CTXN3, RPS17, SYCP2L, ADPRS, BRIX1, MED10, TAB2, POU3F1, WDR44, EWSR1, NGFR, HGSNAT, GPC2, XXYLT1, ZNF681, LOXL1, RAI14, TMEM107, GORAB, PYGO2, CAPZA2, ZFP28, SDHB, BOLA3, SLC2A4RG, RPL26L1, DUSP10, QTRT1, HNRNPA3, CAMKV, SCAF4, MFSD1, ACVR1, PGPEP1, CRABP1, VPS50, KRT10, ZFTRAF1, ATP9B, NFKBIZ, ATN1, PLCL2, RPL6, MCTS1, NDUFS5, NDN, GP6, SCNN1D, ZNF439, SEMA3D, RPLP2, LAMTOR4, RPS6KB2, CHMP2B, HMGN3, SS18L2, TMEM101, CDC26, TUBB2A, TRAM1L1, PTGDS, JUND, NAPA, CTDP1, PNPLA2, ACSF3, BAD, AKAP17A, SH3BP5L, XRRA1, COX8A, INPP5E, DMRTA1, RPL35A, CPSF7, PP2D1, DOK6, TAMALIN, GOLGA6L9, CCR10, POLR2L, CCDC124, C2CD5, SCOC, COX6B1, FASTK, UBALD2, NODAL, EIF4ENIF1, NDUFS4, LYSMD4, SSB, TFDP1, CBX1, SNN, RPL7A, TMSB4X, UBL7, ATXN10, MOSPD1, CNOT3, MAP1LC3A, CFAP46, SDC2, MAD2L1BP, SAT2, NDUFB7, RPL36A-HNRNPH2, CADM1, DLL3, TMA7, MED27, ZNF823, RPL18A, PCDHGA5, PCDHA9, ATG101, PKIG, ZBTB12, SLC22A31, CTXN1, FUNDC2, NGDN, DRGX, GNAT3, TSPAN31, ZNF32, NUDT16L1, DNAJB9, RPS13, ARHGDIA, ADAT3, PSPH, PPM1D, JUNB, ZNF404, HMGCS1, GPHN, NBPF4, ADRA1B, GRK5, NIF3L1, CNGA4, PLAG1, PRSS27, TMEM161A, AMY2B, ZNF835, FHIP2B, HMGN1, GPR173, RPL13A, BRINP1, CNTFR, REM2, LMNB1, TYW3, MREG, HS3ST2, ABHD17A, MRTFA, CASP6, MBD2, RHEBL1, TMCO6, FAM50A, EPS8L1, SCRT1, NECAB2, EIF3K, VMAC, ZNF300, THBS3, CEL, LRRC42, GPKOW, MRPS18A, CKB, PSME1, LAMTOR2, BAG3, NAB2, COQ5, NPRL2, DAGLB, RB1, HS3ST5, BTBD17, SARNP, ANKS3, NOAZFP, MCM7, RPS8, INTS9, SERF2, LSM1, AARS2, ERCC3, SPON2, SGTA, GTF3C5, TAF15, GPRASP1, VWC2, NETO1, GDPD3, SSBP1, LYPD1, BBC3, RPL36A, TTYH2, MSMO1, EGLN2, KBTBD4, CCDC59, DYNLRB1, UBB, NEK11, JKAMP, FKTN, ZNF454, ANO4, CENPV, NDUFA3, CPE, EXD3, GTPBP2, NDUFA1, NCBP2AS2, ZNF441, CNTROB, TIMM17A, ABT1, NKAIN4, ITM2C, HOMER3, CRTC2, PXN, SESN2, PCDHGA2, PIERCE2, MLEC, BCKDHA, FBXL6, RPL18, H4C11, DCAF6, NDUFAF7, RPIA, INSM1, TMEM258, ABCA1, ADAM12, PPP1R17, PCDHB2, KCTD8, TMEFF1, STK39, PITPNB, S1PR3, TM9SF1, PRR22, NDUFAF8, SNRPC, ST3GAL5, SLC9A9, GALNT3, RIPPLY2, LLGL1, LOXL3, LGI1, UBA3, SIGIRR, RPS26, ANKZF1, PCDHGA3, GPM6B, SRA1, ADAMTS9, DCTN3, PRPSAP1, RALY, PABIR2, ZNF667, HTRA2, SCRN2, TAS2R31, ATF3, TMSB10, RAB4B, VPS9D1, RPL30, RPS27, LSM6, PIWIL2, TPBG, PPP1R3C, MALT1, NDST3, TMEM129, CALM2, PIK3IP1, ELAPOR2, FAM43A, BNIP1, PCDH20, CTSL, CBX8, GALE, FJX1, PACC1, C8orf33, MAP7D1, RHOB, SDHAF1, FAM3C, PRDM8, METAP1D, PLA2G6, NMNAT1, TRMT11, CLASRP, PTPN23, HSPA1A, TBK1, RAB20, RPS6KL1, RPL36, PDK2, PAICS, STX2, CMTM8, LPCAT4, OARD1, PAFAH2, CDK2AP1, IGF2BP2, CRYZ, ADAMTS13, TDRD7, FRAT2, LYPD6B, SLC25A22, PFKFB3, MRPL49, ERP29, HNRNPH3, UBA52, TUBB4B, C1orf54, CFAP20, SPINDOC, TGFBI, NREP, MED18, SRPX, GATB, RHBDL1, IER2, IFT43, CITED2, ARL6IP6, MRPL54, UNK, POLR2I, RPP25L, ZRANB1, PPP1R1A, PHB2, TUBG1, MARCKSL1, UBE3D, TAS2R19, RBFA, PPP2R5B, BRME1, RNF208, PYM1, COX6B2, S100A13, YIPF3, C12orf57, COX16, ZDHHC3, ECHS1, NAA38, DCAF12L2, PDCD5, CDO1, ILF2, TAF6L, SDK1, NICOL1, PNPT1, C1orf35, TMEM59L, CBFB, MRPL27, GADD45G, GABPB1, ZNF593, HPS6, KLF10, CCZ1, NOP10, ATG4B, CPT2, BLMH, LYSMD2, CSNK2A1, SELENOS, SRSF9, C5orf15, CRIP2, GDI1, UXT, SF3B5, PSKH1, BICRA, NDUFAF1, RPL27, FAM171A2, PHLDA1, ANKLE1, PLK4, TOMM7, CER1, KCTD9, IARS2, ENC1, SCGB2B2, RPL38, ADM5, TAF7, SCRIB, CAVIN3, SDCCAG8, PLPP7, ANAPC11, DDX3X, TCEAL4, HIBADH, DDX28, BCL7A, TXN, TBC1D3F, ATG4C, SCARA3, MCMBP, TEDC1, PPP1R21, BRSK1, TGFB3, ATP1B2, ZDHHC7, ENHO, TMSB15A, EIF2S1, GMEB2, ARL8A, TMEM203, KCTD5, LRRC23, GCDH, SEMA3F, H2AZ1, HRK, PRDM13, CALB1, PMVK, STMN1, CETN2, C6orf52, SAT1, HAGH, SDCBP, EYA2, NUDT1, ELOA, TMEM160, CD2BP2, PPP1R15A, HSPA5, TICAM2, C1orf226, RABAC1, MYO15B, PMAIP1, PLIN2, KY, LRCH4, SEPHS2, GSTM1, RNF114, CCDC107, NPHP1, GTF2E2, NDUFB2, GALNT16, MID1, NHLH2, COMMD1, IDI1, ZNRD2, SRSF3, MRPL28, PSENEN, DCBLD2, MLST8, PCDHGA9, KRI1, DEDD, SPACA9, MAEA, HTATSF1, CD151, RPL11, SLC52A2, POP5, CDKN2AIP, RUVBL1, GNAI2, NEUROD1, TRAF2, KANK1, FOXD3, RAD23A, TRIP6, NECTIN3, B9D1, RTL8C, BUD13, CILP2, TBC1D15, RPL13, PCTP, MRPL48, CEP89, RAB35, BAMBI, NDUFA6, TSG101, DERA, RPS11, NDUFB11, ISL2, CYP2C8, TBC1D7, G6PD, PARM1, RCC1L, ERH, MAML3, NEUROG1, SH3BGRL, RPL19, ANP32B, NLGN1, SETD1A, TMED9, RAD17, USE1, ARRB2, ULBP1, CLPP, HLX, TBP, PDLIM7, CCT5, BET1, RPL9, C1QL1, KCNIP2, DPCD, ABCB8, IER5, TAGLN3, MRPL16, U2AF1, KLHDC9, SSC5D, DPPA4, RPUSD2, SRSF6, CYYR1, ASCL1, HDAC9, DBI, NUP62, AHSA1, TGFBR3L, KLHL41, CA11, RPL34, SERPINE2, HIBCH, ARID5A, OR2L2, NPTX2, MICU1, THAP11, PKDCC, ZNF428, LIN7B, DUS2, CRIM1, ABCA10, ETV2, CDHR3, CXCR4, SPAG16, KATNA1, NDUFS7, IFI27L2, NTHL1, TSFM, CDK14, HPRT1, PRPF19, NAIF1, PCDHGB1, RBM22, DNAAF2, NCBP2, GLA, FRMPD1, GON7, ABHD13, PIBF1, SST, FIZ1, TUBA1C, MORN3, C17orf58, SMN1, CAPNS1, IFT81, MUC6, VSTM2L, ARL4D, REX1BD, CCNL1, EHBP1L1, KCNG2, RPS10, STAC2, BLOC1S2, CSAD, ZSCAN21, PRLHR, CHCHD2, DRG2, SLC25A29, CARS1, GATD1, NRN1, NOL11, NDUFB1, SYNPR, GJC2, TIGD3, TAGLN2, TMEM132C, TMX3, PCDHB14, KIF5B, SLC45A3, CASP3, HAUS7, SFXN5, RASSF1, CIB1, SMPDL3A, RAB24, IGDCC3, KLC2, ATP6V1G1, RALA, MRPL52, SMG8, ARHGDIB, MED30, FIS1, DIO2, GFM2, NDUFA7, ARVCF, LENG8, H2BC21, HIRA, INTS15, DNAJC12, ECHDC3, SRSF8, PLEKHJ1, ZDHHC11B, ZNF829, MAGEH1, PTPRT, PAIP2, PFDN6, RPL8, ASB18, GAR1, RELCH, CHMP6, PCOLCE2, PPP1CA, DNAJB5, NAP1L4, ECI1, FOXD1, TSKU, E4F1, PFN2, KMT5C, NPFF, NXPH2, BANF1, SRP9, TOMM6, THBS4, ACADM, SLC35B1, NELFB, ACD, ELAVL4, SYT11, MYL1
